Paper: PMC7873531
Source: Rummagene, which extracts columns of genes from supplementary tables. Genes are given as human symbols even where the study used another organism, and not in the table's order.

Column: fphys-12-629222.nxml--Gene
Caption: by mutations of the MTTP gene (Wetterau et al., 1992; Shoulders et al., 1993) (**Table 1**)  Genetic defects of genes associated with intestinal malabsorption and lipid dysmetabolism along with related complicationsMTTPAPO BSar1BDGAT1DGAT2PCSK9ANGPTL3NPC1L1
Genes (6): NPC1L1 ANGPTL3 PCSK9 DGAT2 MTTP DGAT1
